Source: Rummagene, which extracts columns of genes from supplementary tables. Genes are given as human symbols even where the study used another organism, and not in the table's order.

Genes (9): SPDEF, GRM4, TMEM220, ADAM22, PDLIM5, ESRRG, TFF1, DLGAP5, SLC9A7
Column: pone.0064047.pdf-6-Nearest

Paper: PMC3665833
